Paper: PMC9386610
Gene lists read by software from the paper's tables and supplementary files (Rummagene). Names were converted to human gene symbols, whatever the organism studied; row order is not kept.

Column: biol-2022-0101.nxml--Gene_name
Caption: including fructose bisphosphate aldolase B (ALDOB), were screened. All the DEPs were upregulated proteins (**Table A1**)  Forty-three DEPs identified by MOLDI-TOF-MSALDOBEFTUD2PRDX1Gga.1183ATP5A1EEF1B2ATP5BECHDC2ALDH4A1ALDH1A2COMTHSPA9VDAC2TPI1EEA1SARDHENO1GAPDHSHMT1GRHPRACTBACTG2ENSGALG00000005321C1H11ORF54FTCDSULT1B1Gga.55096FGGPPIDAPCGPX1BHMTRGNACTC1LOC415661SELENBP1ALBGLULNDRG1
Genes (34): ACTB, ACTC1, ACTG2, ALB, ALDH1A2, ALDH4A1, ALDOB, APC, ATP5F1A, ATP5F1B, BHMT, COMT, ECHDC2, EEA1, EEF1B2, EFTUD2, ENO1, FGG, FTCD, GAPDH, GLUL, GPX1, GRHPR, HSPA9, NDRG1, PPID, PRDX1, RGN, SARDH, SELENBP1, SHMT1, SULT1B1, TPI1, VDAC2
